Paper: PMC7826837
Gene lists read by software from the paper's tables and supplementary files (Rummagene). Names were converted to human gene symbols, whatever the organism studied; row order is not kept.

Column: cells-10-00134.nxml--Target
Caption: or triplicates. Primers targeted housekeeping gene EIF4G2 and target genes VGAT, VGLUT1 and NEUN (**Table 3**)  Primer sequencesAREGBAALCBST2CALB1EFEMP1EGFEIF4G2ERRFI1INOSNEUNTGFAVGATVGLUT1
Genes (10): CD44, GFAP, ID3, MAP2, MBP, OLIG2, RB1CC1, S100B, SLC32A1, SOX9
